Source: Rummagene, which extracts columns of genes from supplementary tables. Genes are given as human symbols even where the study used another organism, and not in the table's order.

Genes (101): ABTB2, ANGPTL4, ANKH, BCOR, BIRC3, BLNK, BMP2, BMP4, BRWD1, C3orf52, CAMSAP2, CCL2, CEBPD, CHST3, CLDN1, CLEC2D, CTSC, CXCL1, CXCL2, CXCL3, CXCL6, CYP1A1, CYP1B1, CYP3A4, DCUN1D3, DLC1, DUSP10, DUSP6, EGR1, EHF, EMP1, ENTPD7, FBXO32, FOS, GEM, GLRX, GSE1, H1-3, HBEGF, HELLS, HEY2, HIVEP2, HMGA2, HS3ST1, HTATSF1, ICAM1, ID4, IFIT1, IFIT3, IFNAR1, IFNAR2, IL10RB, IL1A, IL1RAP, IL4R, IRF1, ITGB3, JADE1, JAG1, JAK2, JUN, KCNJ14, KLHDC7A, LIF, MAP3K8, NAB1, NFKBIA, NRARP, OSBPL3, PALM2AKAP2, PCOLCE2, PDZRN3, PIK3AP1, PLAUR, PLPP3, POLE2, PPARG, PXYLP1, RAB40B, RCAN1, RGS2, RNF144B, RNF19B, SCUBE3, SELENOH, SOSTDC1, SREK1, STX11, SYNPO2, TAF1D, TNFAIP3, TRMT61B, TXNRD1, USP2, VAV3, VCAM1, VNN2, XPO5, YPEL2, ZC3H12A, ZNF697
Column: 13567_2015_178_MOESM1_ESM.xls-control_vs_3h_E_coli-Unnamed_4

Genes (8): CCL2, CSF2, CXCL2, HPRT1, IL1A, MAP3K8, NFKBIA, TNFSF10
Column: 13567_2015_178_MOESM5_ESM.docx-0-Gene

Genes (721): AATF, ABCE1, ABHD13, ABHD5, ABLIM1, ABT1, ACAD11, ACADL, ACKR3, ADAMTS6, ADM, ADPRH, AKAP8, ALG8, AMBP, AMMECR1, AMN1, ANG, ANGPTL4, ANKRD10, ANKRD9, APPL1, AQP3, ARGLU1, ARHGAP12, ARHGAP25, ARHGAP28, ARHGAP29, ARHGAP42, ARHGAP44, ARHGEF19, ARHGEF3, ARID5B, ARL13B, ARL2BP, ARMC8, ASAP1, ASB3, ATAD3A, ATG14, ATOSA, ATP6V1C2, ATXN1, AUH, AUNIP, AURKB, BATF3, BAZ2B, BBS2, BCL11A, BCL11B, BCL2, BCL7A, BCLAF1, BICC1, BKGD, BMP8B, BORA, BRI3BP, BTBD10, BTG2, BUD13, C10orf88, C1orf210, C1orf52, C6orf141, CAMKK2, CARF, CASP2, CASQ2, CBX2, CCDC117, CCDC14, CCDC152, CCDC28A, CCDC32, CCDC51, CCDC86, CCN2, CCNE1, CCNG2, CCNJ, CCNL2, CD200, CD59, CDC14A, CDC23, CDC6, CDCA5, CDCA7, CDCA8, CDK19, CDR2, CDYL, CEP128, CEP63, CEP68, CERS2, CFAP97, CHAC1, CHAF1A, CHAF1B, CHD2, CHD7, CHI3L1, CHML, CHORDC1, CHRAC1, CHURC1, CIRBP, CKAP2, CLK1, CLK3, CLK4, CMBL, CNOT9, CNR1, COG2, COL14A1, COL3A1, CPEB2, CPT1A, CRADD, CRCT1, CREB3L1, CREBRF, CREBZF, CREM, CRIM1, CSF2, CSNK1E, CSRP2, CTPS1, CTSK, CUL5, CYB5D2, CYLD, CYP1B1, CYP2C18, CYP3A4, DACT1, DBR1, DCPH1, DCUN1D4, DCUN1D5, DDA1, DDIT4L, DDX18, DDX19A, DDX31, DDX39A, DDX47, DDX5, DDX52, DEPDC7, DGCR8, DGKE, DHRS3, DIDO1, DIO2, DIRAS3, DIS3, DKC1, DNA2, DNAJA1, DNAJC11, DNAJC25, DNAJC9, DSCC1, DTL, DUSP10, DUSP6, DYRK2, E2F1, E2F4, ECRG4, EFCAB14, EFNB2, EHF, EIF1AD, EIF2AK1, EIF2S1, EIF5, ELOA, EMC8, EML5, ENPP1, ENPP3, ENTPD7, EPHX1, ETV1, ETV5, EXOSC2, EXOSC3, EXOSC4, EXPH5, EYA3, FAAP24, FABP5, FAM111B, FAM149B1, FAM227B, FAM241A, FAM53C, FASTKD5, FBXL4, FBXO32, FBXO48, FBXO5, FEN1, FGFR2, FGFR3, FKBP1B, FMNL3, FNBP4, FOS, FOSL1, FRMD8, FST, FUS, FXN, FZD1, FZD3, G3BP2, GABPB1, GADD45B, GALE, GAR1, GAS1, GASK1B, GATAD2A, GCNT1, GEMIN4, GEMIN7, GIGYF2, GINS1, GINS2, GIT2, GJB3, GJC1, GLA, GLDN, GLMN, GLS, GNA14, GPAM, GPATCH4, GPD1L, GPD2, GPR68, GRB7, GRPEL1, GSPT2, GULP1, H2AX, HARS1, HBEGF, HBP1, HCCS, HDAC9, HECA, HELLS, HERPUD2, HES6, HEXIM1, HINT3, HMGCS1, HMGN4, HMOX1, HNRNPAB, HPS6, HRH1, HSPA1A, HSPA1B, HSPA5, HSPA6, HSPH1, HTATSF1, HYCC1, ICMT, IFI16, IFIT1, IFIT3, IFRD1, IFT88, IGF1R, IGFBP3, IKZF2, IL10RB, IMP3, ING4, INTS6, IQCB1, IQCC, IRF2BP2, IRS2, ITGAE, ITGB3, JAK2, JMJD6, KANSL1L, KAT6B, KATNAL1, KDELR2, KDM2B, KHNYN, KIAA0586, KIAA1328, KIF23, KIF3A, KIN, KIRREL1, KLF9, KLHL18, KLHL24, KNOP1, LANCL2, LARP4, LARS1, LEPROTL1, LETM1, LHX4, LIF, LIN37, LMNB1, LMNB2, LNX1, LOX, LPIN1, LRP8, LRRC59, LRRC8C, LRRFIP1, LSM12, LUC7L3, MAFF, MAP2K6, MAP3K12, MAPK7, MARS2, MAT2A, MBOAT2, MCM2, MCM4, MDM4, MEAK7, MED10, MED11, MED21, MEIS1, METTL1, METTL3, MFF, MFSD2A, MGAT2, MGP, MICALL2, MID1, MID2, MISO1, MITF, MLLT11, MLLT3, MMS22L, MPHOSPH10, MPHOSPH6, MRPL15, MRPS18C, MRPS6, MSL1, MSS51, MTCP1, MTMR11, MTMR9, MTURN, MXI1, MYLIP, MYNN, NAA40, NAALADL2, NABP1, NAF1, NANP, NAP1L5, NASP, NDST1, NDUFAF6, NECAP1, NFATC2IP, NFYC, NIFK, NIP7, NIPA1, NISCH, NOL6, NOLC1, NOP2, NOP56, NOP9, NPAT, NPHP1, NR3C1, NSMCE3, NT5C3B, NUP153, NUP50, NXF1, ORC6, OSBPL3, OVOL1, OXCT1, PABPN1, PAFAH1B1, PAQR8, PARP6, PARP8, PCDH7, PCMTD1, PCNA, PDCD11, PDE12, PDSS1, PEG10, PER2, PEX2, PHB1, PHF23, PHF3, PHLPP2, PI15, PIGA, PIK3IP1, PIK3R3, PLAGL2, PLCH1, PLEKHH1, PLIN2, PLN, PLOD1, PLPP3, PLPPR5, PMEPA1, POLA2, POLD3, POLE2, POLI, POLR3C, POM121, POMGNT2, PPAN, PPIF, PPM1B, PPP1R8, PPP2R2B, PPP2R5E, PPRC1, PRDM5, PRKCZ, PRKD1, PRMT5, PRR14L, PRR15L, PSMD12, PSME3, PSMF1, PSPC1, PTBP3, PTCD3, PTER, PTHLH, PTPMT1, PTPN2, PTRH2, PUM3, PUS1, RAB35, RAD51AP1, RALGPS2, RAN, RANBP2, RASAL2, RASSF6, RAVER1, RBKS, RBM12, RBM14, RBM15, RBM17, RBM25, RBM39, RBM5, RBM6, RESF1, REV1, RGS4, RHBDD2, RHOB, RHPN2, RIOK1, RIOK2, RIT1, RLIG1, RLN1, RMP64, RNASE4, RNF2, RORC, RPL22, RPL31, RPL32, RPS6KA5, RPUSD4, RRM2, RRN3, RRP12, RRP1B, RRP8, RRS1, RSL1D1, RTN2, S1PR2, SAMTOR, SASH1, SAXO6, SCAF11, SCIN, SCML1, SCNN1G, SDC1, SEMA3C, SEPHS1, SERINC1, SERPINB2, SERPINE1, SERTAD4, SESTD1, SF3B1, SFN, SFXN2, SGSM1, SH2B3, SH3GLB1, SIX4, SLC12A6, SLC16A3, SLC25A12, SLC25A27, SLC2A1, SLC2A12, SLC31A2, SLC35F5, SLC39A6, SLC40A1, SLC43A3, SLC4A7, SLC61A1, SLC7A1, SLC7A6, SMG8, SMPDL3B, SMTN, SNRPD1, SOCS4, SOCS6, SPDL1, SPICE1, SPN, SPNS2, SREK1, SRM, SRP72, SRPK2, SRRT, SRSF1, SRSF2, SRSF5, SRSF6, SRSF7, SS18L1, SSBP2, SSPN, ST6GAL1, ST6GALNAC2, ST8SIA4, STAMBP, STC1, STK11, STMP1, STON1, STX2, SUGP2, SUN2, SYK, SYNCRIP, SYNM, SYNPO2, TAF1D, TAMM41, TASOR, TASOR2, TATDN2, TBC1D31, TCF19, TCF4, TCIM, TCTN2, TEKTIP1, TFAM, TFAP2C, TFDP1, TFRC, THNSL1, THNSL2, THOC1, TIFA, TIMM13, TIMM8A, TIPIN, TK1, TLCD3A, TLCD4, TMCC3, TMEM167A, TMEM17, TMEM26, TMEM41A, TMEM42, TMEM79, TMEM8B, TNRC6A, TOX, TP53INP1, TP53RK, TPD52L2, TPM2, TRA2B, TRIM24, TRIM27, TRIP13, TRMT10C, TRMT13, TRMT61B, TRPM4, TRUB1, TSC22D3, TSHZ1, TSHZ2, TSR1, TTC17, TTI1, TUBA4A, TULP4, TUT7, TWIST1, TXLNA, TXN, TXNRD1, TYK2, U2SURP, UBAP2L, UBASH3B, UBE2K, UBE2N, UBE2R2, UBE2S, UBIAD1, UBXN2B, UHRF1, ULK3, URB1, URB2, USP34, USP46, UTP23, UTP3, UTP4, UTY, VCAM1, VIRMA, VRK1, WDR36, WDR37, WDR43, WDR74, WTAP, XPC, XPO4, YPEL2, YPEL3, YPEL5, YTHDC1, YTHDF1, YTHDF2, YWHAG, ZBED4, ZCCHC2, ZCCHC7, ZDHHC5, ZFAND2A, ZFR, ZFX, ZFYVE1, ZFYVE27, ZMAT1, ZMYND19, ZNF165, ZNF280D, ZNF322, ZNF326, ZNF367, ZNF395, ZNF436, ZNF469, ZNF514, ZNF521, ZNF572, ZNF613, ZNF664, ZNF764, ZNHIT6, ZSCAN29
Column: 13567_2015_178_MOESM4_ESM.xls-control_vs_24h_S_aureus-Unnamed_4

Genes (836): AATF, ABCA1, ABCA7, ABCC5, ABCE1, ABCF2, ABHD13, ABHD5, ABLIM1, ABT1, ACADL, ACKR3, ADAMTS1, ADAMTS6, ADM, ADPRH, ADPRS, AKAP8, AKIRIN1, AMBP, AMN1, ANG, ANGPTL4, ANKRD10, ANKRD9, ANTXR2, APLF, APPL1, APRT, AQP3, ARGLU1, ARHGAP12, ARHGAP25, ARHGAP28, ARHGAP29, ARHGAP42, ARHGAP44, ARHGEF19, ARHGEF3, ARID5B, ARL13B, ARL2BP, ARMC8, ASB3, ATAD3A, ATG14, ATOSA, ATXN1, AUH, AUNIP, AURKB, AZIN1, BATF3, BAZ2B, BBS2, BCL11B, BCLAF1, BIRC3, BKGD, BMP8B, BORA, BRI3BP, BTBD10, BTF3L4, BUD13, BYSL, C10orf88, C1orf210, C1orf52, C6orf141, CAMKK2, CARF, CASP2, CASP4, CASQ2, CBR1, CBX2, CCDC117, CCDC127, CCDC14, CCDC152, CCDC191, CCDC28A, CCDC3, CCDC51, CCDC59, CCDC86, CCL2, CCL28, CCN2, CCNA2, CCND2, CCNE1, CCNF, CCNG2, CCNL2, CD200, CD55, CDC14A, CDC23, CDC6, CDCA5, CDCA7, CDCA8, CDK19, CDK2, CDR2, CDYL, CEBPD, CEP128, CEP63, CEP68, CERS2, CFAP20, CFAP97, CFTR, CHAC1, CHAF1A, CHAF1B, CHD2, CHD7, CHI3L1, CHL1, CHORDC1, CHRAC1, CIRBP, CKAP2, CKB, CKS1B, CLCN5, CLDN1, CLDN8, CLK1, CLK3, CLK4, CNOT9, CNTNAP2, COG2, COL3A1, COXFA4L3, CPEB2, CPT1A, CRCT1, CREBRF, CREBZF, CREM, CRIM1, CRLF3, CSF2, CSNK1E, CSTF2, CTPS1, CTSC, CTSK, CXCL1, CXCL2, CXCL3, CXCL6, CYLD, CYP1B1, CYP26A1, CYP26B1, CYP2A13, CYP2C18, CYP3A4, DACT1, DBR1, DCPH1, DCUN1D4, DDA1, DDIT4L, DDX18, DDX19A, DDX31, DDX39A, DDX42, DDX47, DDX5, DDX52, DDX60, DEPDC7, DGCR8, DGKE, DHRS3, DIDO1, DIRAS3, DIS3, DKC1, DNAJA1, DNAJC11, DNAJC9, DNMT3B, DRC8, DSCC1, DST, DTL, DUSP10, DYNLL2, DYRK2, E2F1, E2F4, ECRG4, EFCAB14, EFEMP1, EFR3A, EHF, EIF1AD, EIF2AK1, EIF2S1, EIF4E, EIF5, ELOA, EMC8, EML5, ENC1, ENPP1, ENPP3, EPHX1, ETV1, ETV5, EXOSC2, EXOSC3, EXOSC4, EXPH5, EYA3, FAAP24, FAM111B, FAM227B, FAM53C, FARSA, FAS, FASTKD5, FBXL4, FBXO32, FBXO48, FBXO5, FCGR2A, FCHSD2, FEN1, FGF2, FGFR2, FGFR3, FMNL3, FNBP1, FNBP4, FOS, FOSL1, FSAF1, FST, FUS, FUT8, FXN, FZD1, FZD3, G3BP2, GABPB1, GALE, GALM, GAR1, GAS1, GATAD2A, GBP2, GBP3, GDE1, GEMIN4, GEMIN7, GIGYF2, GINS1, GINS2, GIT2, GJB3, GJC1, GLI3, GLMN, GLS, GNA14, GNL3, GPAM, GPATCH4, GPD1L, GPD2, GPR39, GPR68, GPRC5A, GRAMD1C, GRB7, GRK5, GRPEL1, GRWD1, GSDMD, GSPT2, GTPBP4, GULP1, H2AX, HACD4, HARS1, HBEGF, HBP1, HCCS, HDAC9, HECA, HELLS, HERPUD2, HES6, HEXIM1, HIRIP3, HMCN1, HMGA2, HMGCS1, HMGN4, HMOX1, HNRNPAB, HNRNPC, HPS3, HRH1, HS2ST1, HS3ST1, HSPA1A, HSPA5, HSPA6, HSPH1, HTATSF1, HYCC1, ICAM1, ID3, IFI16, IFI27L2, IFI44L, IFIT1, IFIT3, IFRD1, IFT88, IGF1R, IGFBP3, IKZF2, IL10RB, IL1A, IMP3, ING4, INTS2, INTS6, IQCC, IRF1, IRF2BP2, IRS2, ISG15, ITGAE, ITGAV, ITGB3, ITGB8, ITPR1, JAK2, JMJD6, KANSL1L, KAT6B, KATNAL1, KDELR2, KDM2B, KHNYN, KIAA0586, KIAA1328, KIF23, KIN, KIRREL1, KLF12, KLF9, KLHL18, KLHL24, KNOP1, LAMA4, LARP4, LARS1, LEPROTL1, LHX4, LIFR, LIN37, LMNB1, LMNB2, LNX1, LOX, LPIN1, LRP8, LRRC17, LRRC59, LRRC8C, LRRFIP1, LSM12, LUC7L3, LYSET, MAD2L1BP, MAFF, MAP2K6, MAP3K8, MAPK7, MARF1, MARS2, MAT2A, MBOAT2, MCM2, MCM4, MDM4, MEAK7, MED10, MED11, MED20, MEIS1, METTL1, METTL3, MFF, MFSD2A, MGAT2, MGLL, MGP, MICAL1, MID1, MISO1, MLLT11, MLLT3, MMP7, MPHOSPH10, MPHOSPH6, MRPL15, MRPS18C, MRPS6, MRTO4, MSL1, MSS51, MTA2, MTCP1, MTMR11, MTMR9, MX1, MYLIP, MYNN, NAALADL2, NAB1, NABP1, NAF1, NANP, NASP, NDST1, NDUFAF5, NDUFAF6, NFATC2IP, NFKBIA, NFKBIZ, NFYC, NIFK, NIP7, NIPA1, NOL6, NOLC1, NOM1, NOP2, NOP56, NOP9, NOTCH3, NPLOC4, NR3C1, NRARP, NSMCE3, NT5C3A, NT5C3B, NUAK1, NUBPL, NUP153, NUP50, NXF1, NXT1, ODC1, ORC6, OSBPL3, OVOL1, OXCT1, OXR1, P2RX4, PABPN1, PAFAH1B1, PALB2, PAQR8, PARP6, PARP8, PCDH7, PCNA, PDCD11, PDE12, PDLIM5, PDSS1, PDZK1IP1, PEG10, PEX16, PHB1, PHC3, PHF23, PHF3, PHLDA1, PHLPP2, PIK3AP1, PIK3IP1, PIK3R3, PKP1, PKP2, PLAGL2, PLCH1, PLEKHH1, PLIN2, PLN, PLOD1, PLPP3, PLPPR5, PLSCR4, PLXND1, PMEPA1, PNN, POFUT4, POLA2, POLD3, POLE2, POLI, POLR1C, POLR2C, POLR2D, POLR3D, POM121, POMGNT2, POP4, PPAN, PPARG, PPIF, PPM1B, PPP1R3B, PPP1R8, PPP2R2B, PPP4R4, PPP6C, PPRC1, PRICKLE2, PRKD1, PRMT5, PRPF19, PRPF3, PRR14L, PSMB9, PSMD12, PSME3, PSMF1, PSPC1, PTCD3, PTER, PTGS1, PTHLH, PTPMT1, PTPN2, PTRH2, PURA, PUS1, PYGO2, RAB35, RAD51AP1, RALGPS2, RAN, RASAL2, RASSF6, RBM12, RBM14, RBM15, RBM25, RBM39, RBM41, RBM5, RBM6, RESF1, REV1, RFFL, RFX1, RHBDD2, RHOQ, RHPN2, RIGI, RIOK1, RIOK2, RIT1, RLIG1, RLN1, RNASE4, RNF128, RNF187, RNF19A, RNF19B, RNF2, RPGRIP1L, RPL22, RPL31, RPL32, RPP14, RPS6KA5, RPUSD4, RRM2, RRM2B, RRP12, RRP1B, RRP8, RRS1, RSAD2, RSL1D1, RSRC2, RTCA, RTN2, S1PR2, SAA1, SALL2, SAMTOR, SAXO6, SCAF11, SCIN, SCML1, SCNN1G, SDC1, SEC16A, SEMA5A, SEPHS1, SERPINB2, SERPINI1, SERTAD1, SESTD1, SF3B1, SFN, SFXN2, SH2B3, SH3BGRL, SH3GLB1, SH3RF2, SIX4, SLC12A6, SLC16A3, SLC19A3, SLC1A5, SLC25A12, SLC25A27, SLC2A12, SLC31A2, SLC39A6, SLC40A1, SLC4A7, SLC61A1, SLC67A2, SLC7A1, SMG8, SMPDL3B, SNN, SNRNP40, SNRPD1, SNX6, SOCS4, SOCS6, SOSTDC1, SP100, SPDL1, SPICE1, SPNS2, SREK1, SRM, SRPK2, SRRT, SRSF1, SRSF2, SRSF5, SRSF6, SRSF7, SSBP2, SSPN, SSR1, ST6GAL1, ST6GALNAC2, ST8SIA4, STAT1, STC1, STIL, STN1, STON1, SUGP2, SWSAP1, SYK, SYNCRIP, SYNM, SYNPO2, SYVN1, TAF1D, TAMM41, TANC2, TAP1, TASOR, TASOR2, TATDN2, TBC1D31, TCF19, TCF4, TCIM, TCTN2, TEFM, TEKTIP1, TEP1, TFAM, TFAP2C, TFDP1, TFRC, TGFA, THNSL1, THOC1, THOC3, THUMPD2, TIFA, TIMM13, TIMM22, TIMM44, TIMM8A, TIPIN, TK1, TLCD3A, TLCD4, TLE1, TMCC3, TMEM167A, TMEM17, TMEM41A, TMEM42, TMEM79, TMX2, TNFAIP8, TNFRSF12A, TNFSF10, TNKS, TNRC6C, TOGARAM1, TOX, TP53INP1, TP53RK, TPD52L2, TPM2, TRA2B, TRANK1, TREX1, TRIM24, TRIM27, TRIM35, TRIP13, TRMT10C, TRMT13, TRMT61B, TRUB1, TSHZ1, TSHZ2, TSR1, TTI1, TUBA4A, TUBB2B, TUBB3, TUBB4B, TXLNA, TXN, TXNRD1, TYK2, U2SURP, UBAP2L, UBASH3B, UBE2K, UBE2N, UBE2R2, UBE2S, UBIAD1, UBXN2B, UCK2, UHRF1, ULK3, URB1, URB2, USP28, USP3, USP31, USP34, USP46, UTP23, UTP3, UTP4, UTY, VAMP3, VCAM1, VGLL3, VIRMA, VNN2, VPS37C, VRK1, VSIR, WDR3, WDR35, WDR36, WDR37, WDR43, WDR45B, WDR74, WTAP, XPC, XPO4, YPEL2, YPEL3, YPEL5, YTHDF1, YTHDF2, YWHAG, ZBED4, ZCCHC7, ZDHHC5, ZFAND2A, ZFR, ZFX, ZFYVE1, ZFYVE27, ZMYND19, ZNF143, ZNF165, ZNF280D, ZNF322, ZNF326, ZNF367, ZNF436, ZNF469, ZNF521, ZNF568, ZNF572, ZNF630, ZNF664, ZNF764, ZNF783, ZNHIT6, ZSCAN29, ZSWIM6
Column: 13567_2015_178_MOESM3_ESM.xls-control_vs_24h_E_coli-Unnamed_4

Genes (8): CCL2, CSF2, CXCL2, IL1A, MAP3K8, NFKBIA, TNFSF10, VCAM1
Column: 13567_2015_178_MOESM7_ESM.xls-Add_file_7-Additional_file_7_Comparison_of_microarray_and_RT-qPCR_results_for_selected_transcripts_associated_with_inflammarory_response

Genes (41): ANKH, APC, ARID4B, ATXN1, CAMSAP2, CLEC2D, CSF2, CXCL1, CYP1A1, CYP1B1, CYP3A4, DSCC1, DUSP6, EGR1, EMP1, FHL3, FOS, FST, HELLS, HMGCS1, JAK2, KCNJ14, KLHDC7A, LRRC28, MEIS1, MMS22L, NRARP, PCOLCE2, PER2, PLEKHH2, POLE2, PTGS2, RBM25, RLN1, SELENOH, SREK1, ST6GAL1, TAF1D, TPM2, TSC22D3, XPO5
Column: 13567_2015_178_MOESM2_ESM.xls-control_vs_3h_S_aureus-Unnamed_4

Paper: PMC4421989
